Paper: PMC7471506
Gene lists read by software from the paper's tables and supplementary files (Rummagene). Names were converted to human gene symbols, whatever the organism studied; row order is not kept.

Column: ddaa132.nxml--Entrez_gene_symbol
Caption: standard HGNC Approved Gene Symbols and generated heatmaps using unsupervised clustering (Tables 2 and **3**)  Serum proteins selected for 6MWT regression model and performance in correlationsANGPT1SERPINA6PPBPERBB4TGFB2EIF4EBP2AMNEPHA3NID1SOD1PDGFASPARCBCL6CNTFRPS27AMAPKAPK5PDXP
Genes (17): AMN, ANGPT1, BCL6, CNTF, EIF4EBP2, EPHA3, ERBB4, MAPKAPK5, NID1, PDGFA, PDXP, PPBP, RPS27A, SERPINA6, SOD1, SPARC, TGFB2

Column: dang_et_al_supplementary_material_1_ddaa132.docx-2-Gene_Symbol
Caption: and IFN-g R1 (67). Estimated regularized coefficients for the LASSO model are provided in **Supplementary Material, Table S1**  Click here for additional data file
Genes (30): AMN, ANGPT1, BAD, BCL6, CNTF, DYNLRB1, EIF4EBP2, EIF5A, EPHA3, ERBB4, GDI2, IFNGR1, IGF1R, MAPK1, MAPKAPK5, NAPA, NID1, NSFL1C, PA2G4, PAFAH1B2, PDGFA, PDXP, PPBP, RAN, RPS27A, SEMA6A, SERPINA6, SOD1, SPARC, TGFB2
